Paper: PMC11204351
Source: Rummagene, which extracts columns of genes from supplementary tables. Genes are given as human symbols even where the study used another organism, and not in the table's order.

Column: ijms-25-06753.nxml-Table_1-Ion_Channel
Genes (6): TRPA1, TRPM2, TRPM8, TRPV1, TRPV3, TRPV4

Column: ijms-25-06753.nxml-Table_2-Ion_Channel
Genes (6): TRPA1, TRPM8, TRPV1, TRPV2, TRPV3, TRPV4
